Paper: PMC10687744
Gene lists read by software from the paper's tables and supplementary files (Rummagene). Names were converted to human gene symbols, whatever the organism studied; row order is not kept.

Column: v1.xml-Table_1-Immune_receptor_genes; v1.xml-Table_2-Immune_receptors
Genes (7): TRB IGL IGK TRA TRG TRD IGH
